Paper: PMC11673797
Gene lists read by software from the paper's tables and supplementary files (Rummagene). Names were converted to human gene symbols, whatever the organism studied; row order is not kept.

Column: antioxidants-13-01578.nxml-Table_1-Gene
Genes (10): ACYP2, COMT, GSTP1, GSTT1, LRP2, NFE2L2, SLC47A1, SOD1, TPMT, XPC

Column: antioxidants-13-01578.nxml-Table_2-Gene
Genes (11): ABCB5, ABCC3, COMT, GSTM1, GSTM3, GSTP1, GSTT1, LRP2, NFE2L2, SLC16A5, SLC22A2
